Paper: PMC7342348
Gene lists read by software from the paper's tables and supplementary files (Rummagene). Names were converted to human gene symbols, whatever the organism studied; row order is not kept.

Column: cjh-39-11-898.nxml--突变基因
Caption: 4．红细胞膜蛋白基因突变类型与HS临床表现型：检出的3种常见红细胞膜蛋白编码基因ANK1、SPTB及SLC4A1突变的HS患者外周血细胞参数见**表3**  遗传性球形细胞增多症患者不同红细胞膜蛋白编码基因突变外周血细胞参数比较[M（范围）]ANK1SPTBSLC4A1H值P值
Genes (5): FUT1 ANK1 SLC4A1 OCA2 SPTB
